Gene lists read by software from the paper's tables and supplementary files (Rummagene). Names were converted to human gene symbols, whatever the organism studied; row order is not kept.

Genes (50): ACTA1, ACTB, ACTN2, CALD1, CALM1, CKM, DES, DMD, DNAH8, DNM2, GATA4, GJA1, LDB3, LMNA, MYBPC1, MYBPC2, MYH1, MYH10, MYH11, MYH14, MYH2, MYH3, MYH8, MYL1, MYL4, MYL6, MYL6B, MYL9, MYLK, MYOD1, MYOG, NEB, NKX2-5, NPPA, PIK3CD, PIN4, PRKCA, PROC, SGCD, TCAP, TMOD1, TNNC2, TNNI1, TNNI2, TNNT1, TNNT3, TPM2, TPM3, TPM4, VIM
Column: pone.0071191.s007.doc-0-Protein
Caption: top 50 candidate proteins were identified and their relevance with cardiomyopathies was listed in **Table S1**  Top 50 candidate proteins from HCM-specific PPIN. (DOC)  Click here for additional data file

Genes (50): AHNAK, ANGEL1, APC, CASP3, CDH1, CDH11, CDH17, CDH2, CDH5, CDSN, CTNNA1, CTNNA2, CTNNA3, CTNNAL1, CTNNB1, CTNND1, DES, DNTT, DSC1, DSC3, DSG1, DSG3, DSG4, DSPP, DUT, EGF, EGFR, EVPL, FN1, GJA1, GPNMB, ITGA6, KRT16, KRT18, LEF1, MYH14, MYH7, OCLN, PKP1, PKP3, PKP4, POMT2, PPP1R13L, PSEN1, PTPA, SMAD5, SRC, TJP1, VASH1, VCL
Column: pone.0071191.s008.doc-0-Protein
Caption: proteins were identified and their relevance with cardiomyopathies was listed in Table S1 and **S2**  Top 50 candidate proteins from ARVC-specific PPIN. (DOC)  Click here for additional data file

Genes (49): ACTA1, ACTB, ACTG1, AMY1A, AMY1B, AMY1C, AMY2A, AMY2B, C1QBP, CALD1, CALM1, CAPN3, CAV3, CKM, DAG1, DNAH8, DNM2, DYSF, FXN, GJA1, GJA5, HRAS, MYBPC1, MYBPC2, MYH14, MYH3, MYL1, MYL2, MYL3, MYL4, MYOD1, MYOG, MYOT, NEB, NKX2-5, PRKAG2, PRKCA, SP4, TMOD1, TNNC2, TNNI1, TNNI2, TNNT1, TNNT3, TPM2, TPM3, TPM4, VIM, ZMPSTE24
Column: pone.0071191.pdf-2-Protein

Paper: PMC3733802
